Source: Rummagene, which extracts columns of genes from supplementary tables. Genes are given as human symbols even where the study used another organism, and not in the table's order.

Genes (760): ABCC6, ABCC8, ABHD3, ABL2, ACAD8, ACADL, ACHE, ACSL4, ACSM3, ACTA1, ACTL6A, ACTN4, ADAM12, ADAM32, ADAM9, ADCY10, ADCY9, ADGRL2, ADGRV1, AFF2, AGPS, AGTPBP1, AGTRAP, AHR, AKAP8L, AKAP9, ALDH9A1, ALS2, AMPD1, ANGEL2, ANK3, ANKLE2, ANKRD1, ANKRD45, ANKRD49, ANO2, ANXA1, ANXA11, ANXA13, ANXA7, AP3B1, AP4B1, APC, APOBEC1, AQR, ARFGAP2, ARFGEF2, ARHGAP18, ARHGEF6, ARID1A, ARID4B, ARL6IP6, ARMH3, ASAP2, ASNSD1, ASPHD2, ATG16L1, ATG4B, ATM, ATP10A, ATP10B, ATP13A5, ATP6AP2, ATP6V0A4, ATP6V1B1, ATP6V1C2, ATR, ATRNL1, ATXN7, ATXN7L1, AXL, B3GALNT2, B4GALNT4, B4GALT5, BAX, BAZ2A, BBS9, BIRC6, BLM, BLTP1, BLTP2, BMP2K, BMP5, BRAF, BRCA1, BRD2, BRDT, BRPF3, BTN2A2, BUB1B, C10orf90, C3orf49, C6, C7, C8A, C9, C9orf78, CACNA1C, CACNA1I, CACNA2D1, CAD, CADM1, CALB2, CALD1, CAMSAP2, CAPRIN2, CASP10, CASQ2, CASR, CAT, CBL, CBLL1, CC2D1B, CCDC30, CCDC91, CCL20, CCL3L3, CCNE2, CCNT1, CCNYL1, CD1C, CD3G, CD44, CD46, CDC14A, CDC27, CDC73, CDKAL1, CDKL5, CDON, CELA1, CENATAC, CENPF, CEP164, CEP41, CFH, CFTR, CHAC2, CHAF1B, CHD2, CHGA, CHN2, CHRM3, CHRND, CHRNG, CIROZ, CIT, CLASP1, CLCNKA, CLOCK, CLTRN, CNOT4, CNPPD1, CNTN6, COBLL1, COL14A1, COL1A2, COL28A1, COL6A3, COL6A6, COL9A1, COPS7B, COXFA4L3, CPA6, CPS1, CPVL, CREB1, CRELD1, CRIPT, CRKL, CRYGB, CSMD2, CSNK1G3, CSNK2A2, CSTF2, CTNNA2, CTNNB1, CTNND1, CUL4B, CXCL12, CXXC1, CYP20A1, CYP2U1, DAP3, DARS1, DARS2, DAW1, DAZL, DCPH1, DDHD1, DDR1, DDR2, DDX21, DDX27, DDX6, DEF6, DENND3, DGKD, DGKI, DGLUCY, DHCR24, DHX37, DHX57, DIABLO, DIP2C, DIS3L2, DKC1, DNAH11, DNAI3, DNAJC13, DNHD1, DOCK1, DOCK4, DOCK9, DPP10, DRC12, DSP, DYNC1I1, DYRK3, E2F4, EBAG9, ECD, EFHB, EFNA5, EHBP1, EHHADH, EIF3B, EIF3H, EIF4G3, ELMO2, EMB, ENPP2, ENSA, EP300, EPHA6, EPHA7, EPOR, ERCC6, ERCC6L, ERVMER34-1, ESRRG, EWSR1, EXD1, EZH1, F5, FAAP24, FAH, FAM194C, FANCM, FBN1, FERMT2, FERRY3, FETUB, FGA, FGF6, FKTN, FLT1, FMO4, FN1, FOXN1, FOXP2, FRG1, FRY, FSD1, FTSJ3, FYTTD1, G6PC1, GABPA, GALNT1, GALNT5, GARNL3, GATAD1, GDF3, GDNF, GFRAL, GGA1, GGPS1, GHDC, GIGYF1, GIGYF2, GIPR, GMEB1, GMPS, GNPTAB, GOSR2, GPALPP1, GPC3, GPI, GPR139, GPR171, GRIA1, GRK7, GRM1, GRM7, GSR, GTF2F2, GTF2I, GTPBP4, GYG1, GYG2, GYPC, GZF1, HACE1, HADH, HAS2, HBP1, HDAC4, HERC4, HEY1, HIF1AN, HMCN1, HNRNPA0, HSD17B14, HSD17B7, HTATIP2, IDH1, IFI16, IGFBP7, IKBKB, IKZF2, IL10, IL10RA, IL25, IL6R, IMPG1, INAVA, INSR, INTS1, INTS7, IPO9, IQCE, IQGAP1, ITGA10, ITGA11, ITGA2, ITK, ITPRID2, JARID2, JCAD, KANSL1L, KARS1, KAT6A, KAT6B, KCNIP4, KCNJ5, KCNN3, KDM3A, KHDC4, KIAA0319L, KIF13A, KIF16B, KISS1, KLF11, KLHL27, KMT2E, KNL1, KRT1, KRT10, L3MBTL1, LAMA2, LAT, LBR, LDHB, LEKR1, LGR4, LHFPL7, LHX1, LHX9, LIPC, LMO2, LPIN1, LRBA, LRMDA, LRP10, LRP1B, LRP8, LRSAM1, LSM1, LYN, LYST, LZTFL1, MACROD2, MALSU1, MAMLD1, MAN1B1, MAN2A1, MAP3K21, MAP3K7, MAP6, MAP7D1, MAPK10, MASP1, MBD4, MBOAT7, MCEE, MDN1, MECOM, MED12L, MED27, MEGF10, MEIS1, METTL23, METTL25B, METTL5, MINDY1, MMP16, MMP8, MORC2, MPZ, MROH8, MRPS33, MT1F, MTCL2, MTHFR, MTMR11, MTMR3, MTR, MTSS1, MUC17, MUC5AC, MUC5B, MYBPC3, MYC, MYCN, MYL6, MYO5A, MYO6, MYO7A, MYOCD, MYT1L, N4BP1, NAP1L2, NAV2, NCAPD3, NCKAP1, NDUFAF1, NDUFS1, NEB, NECTIN4, NEGR1, NFATC3, NFATC4, NFIA, NIPBL, NKD1, NLGN1, NLRP9, NMS, NPL, NPNT, NR5A2, NRBP1, NRG1, NRK, NRP2, NSUN2, NUP210L, NUP54, OAS1, OBP2B, ODF2, OGDH, OLIG2, OSBPL9, OTOA, OXSR1, P2RX7, PAMR1, PARVG, PBX1, PCBP2, PCDH15, PCDH7, PCNX3, PDAP1, PDE12, PDE2A, PDE4B, PDHX, PEG10, PER2, PEX11B, PEX16, PFKM, PGM1, PHF24, PHF8, PHLPP2, PIEZO1, PIK3CA, PKD2, PKHD1L1, PKN2, PLCB4, PLCG2, PLD2, PLEKHA8, PLEKHG1, PLEKHG5, PLEKHM3, PLIN4, PNLIPRP1, POLA2, POLDIP3, PON3, POU6F2, PPFIA4, PPHLN1, PPM1B, PRDM10, PRDM2, PRDM5, PREPL, PRICKLE2, PRKAG2, PRKCSH, PRMT3, PRRC2C, PRSS2, PRSS37, PRSS55, PRX, PSG7, PSMD6, PTER, PTPN12, PTPN14, PTPRC, PUS10, PYCR3, RAB29, RAB2A, RAB3GAP2, RABGAP1L, RAC1, RALGAPA2, RALGAPB, RAPGEF3, RAPGEF4, RARB, RASGEF1B, RBBP6, RBBP7, RBFOX1, RBL2, RBM23, RBM5, RBPMS, RCHY1, RCSD1, RELN, REM2, RFC3, RGS3, RIMKLB, RIMS2, RNF213, RO60, ROCK1, ROCK2, RP1L1, RP9, RPA4, RPF1, RPL3, RPS13, RPS6KC1, RUBCN, RUNX1, RUNX2, RUNX3, RYR2, RYR3, SAAL1, SACS, SALL4, SANBR, SASH1, SBF2, SCN10A, SCN5A, SCO2, SDK1, SEC24D, SEC62, SEC63, SELP, SERGEF, SERPINI2, SEZ6L2, SF3B1, SGO1, SGPL1, SHE, SHQ1, SIPA1L1, SLC11A1, SLC11A2, SLC16A4, SLC19A2, SLC1A2, SLC24A5, SLC25A12, SLC25A13, SLC25A46, SLC2A14, SLC30A8, SLC38A2, SLC44A5, SLC5A11, SLC6A6, SLCO1C1, SLCO5A1, SLTM, SMIM35, SMU1, SNRNP40, SNX10, SNX25, SNX29, SNX8, SOAT1, SOBP, SON, SORCS3, SORD, SORL1, SOS1, SP100, SPANXN3, SPATA31D1, SPP1, SRBD1, SREBF2, SRPK2, SRSF4, SRSF7, ST8SIA2, STAP1, STAT4, STAT5A, STK11IP, STK31, STK4, STOM, STS, STXBP1, SUCNR1, SUCO, SUN1, SUPV3L1, SUZ12, SYT14, SYT2, TACR2, TAF1, TAF2, TAOK2, TAPBP, TARBP1, TATDN1, TBC1D31, TBCE, TBP, TCF20, TCF7L1, TDRD7, TERF2IP, TET2, TGFB2, THAP11, THAP5, TIAL1, TIMM23, TIMM44, TLN2, TLR3, TM2D1, TM9SF3, TMC8, TMEM225, TMEM237, TMEM60, TMEM63B, TMEM67, TNFAIP3, TNFSF10, TNN, TNNC1, TNPO1, TNS3, TNXB, TOM1, TP53, TP53BP1, TPTE, TRA2B, TRAPPC9, TRDN, TRIM48, TRPM6, TRPM7, TRPS1, TSHZ3, TSPAN13, TTC13, TTLL5, TTN, TUBGCP5, TXNIP, TYRP1, UBE2E2, UBE2Q2, UBR2, UBR3, UBR5, UGT1A7, UGT2A3, ULBP3, ULK4, UNC5D, UQCRB, USP37, USPL1, UTRN, VIRMA, VPS13A, VSTM1, WASHC5, WDR27, WDR64, WDSUB1, WFDC5, WNK1, WRN, WWTR1, XPA, YBX3, YEATS2, YTHDC2, YTHDF1, YTHDF3, ZBTB10, ZBTB24, ZDHHC11B, ZDHHC13, ZDHHC15, ZEB1, ZEB2, ZFAT, ZFPM2, ZFX, ZFYVE26, ZMYND8, ZNF217, ZNF253, ZNF318, ZNF595, ZNF98, ZPBP2
Column: pone.0210891.s006.xlsx-Resid_N07_indels-Genes
Caption: NEONAB data variants, filtered.(XLSX)  Click here for additional data file

Genes (432): ABI1, ABI2, ABL2, ACAD9, ACTL10, ACTN2, ACTN4, ACTR10, ADAMTSL3, ADCY5, ADCY6, ADGRV1, AFF1, AHNAK, AKAP9, ALDH16A1, ALOX12B, AMHR2, ANKRD1, ANKRD35, ANKRD49, ANXA7, AP3B2, AP4M1, APAF1, APOL1, AQR, ARHGEF11, ARHGEF18, ARID1B, ARK2C, ARL3, ARMH3, ARSD, ATR, ATXN1, ATXN2, AVPR1A, AXL, AZIN2, B4GALNT3, B4GALNT4, BARHL2, BAZ1B, BCAR3, BIRC6, BLTP2, BPTF, BRD2, BRI3BP, BRSK1, BTNL9, C1R, C9, C9orf78, CACNA1D, CADM1, CALB2, CALR, CAMKMT, CAPRIN2, CARD10, CBL, CC2D1A, CCDC170, CCDC40, CD1C, CD209, CDCA5, CDH23, CEP250, CHD7, CHEK2, CHGA, CHIC1, CHIC2, CHN2, CHRNG, CLDN1, CLSTN1, CLYBL, CNKSR2, CNOT11, CNPY4, CNTN1, COG5, COG7, COL14A1, COL4A6, COL5A1, COL6A6, COL9A2, COL9A3, CPA6, CPLANE1, CPNE5, CPSF4, CR1, CREBZF, CRYBG2, CSMD2, CSNK2A2, CTSA, CUL4B, CUX2, CXXC1, CXXC4, CYP17A1, CYP4F22, DAP3, DARS2, DCPH1, DCTN2, DENND6A, DHRS1, DHX37, DIP2B, DISP1, DKC1, DLC1, DMC1, DNAI3, DNM1L, DOCK3, DOCK7, DPF3, DYSF, EBPL, ECD, EFR3B, EGR4, EMB, EP300, EPS8, ERCC6, EVC, EZH1, F13A1, FAM167B, FAM193A, FGA, FHDC1, FLG, FLNB, FLT1, FLT3, FMN1, FOXC1, FOXN3, FRMPD3, FTSJ3, FUT6, GADD45B, GALNT5, GBA1, GFRA1, GIGYF1, GIGYF2, GMNC, GOLGA3, GOLGA6L2, GOSR2, GPD2, GPR37L1, GRIP1, GRM1, GSAP, GTF3C3, GYG1, GZF1, HADH, HCFC1, HECA, HES1, HEY1, HIBCH, HIPK4, HMGA2, HNF1A, HNF1B, HNRNPA0, HOXA2, HOXD8, HSD17B14, HSPA4, HUWE1, IFITM2, IMPG1, INAVA, INCENP, INHBA, INSR, INTS3, IRS2, ITGA11, ITGA2, ITGAE, ITK, JAM3, KAT2B, KCNJ10, KCNMA1, KCNN3, KCNQ3, KDM3A, KIAA0586, KIF13A, KIF1B, KIF5A, KIF5B, KMT2A, KPNA7, KRT10, KRT13, KRT25, KRT76, LAMA3, LCN2, LHFPL3, LRCH1, LRCOL1, LRP12, LRP8, LRSAM1, MAGEE1, MAGI3, MAMLD1, MAN1B1, MAP6, MAP7D1, MAPK10, MARCKS, MASP1, MASTL, MDFI, MED12L, MED15, MED4, MEF2C, MEGF11, MEIOSIN, MEOX2, MESD, MLLT10, MTF1, MTMR10, MTMR11, MTR, MTRR, MUC13, MUC5B, MUC6, MYC, MYH15, MYH6, MYT1L, N4BP2L2, NAP1L3, NBEAL1, NCAPD3, NECTIN2, NELFB, NFATC3, NFU1, NKTR, NKX2-1, NLGN4X, NLRP2B, NLRP3, NOB1, NOL4L, NOS3, NPNT, NR4A3, NRG2, NRK, NUBPL, NUP214, NUP85, OBSCN, OGFRL1, OGT, PACRGL, PAK3, PARVG, PASD1, PAX1, PDAP1, PDE2A, PDE6B, PGBD4, PITPNA, PLB1, PPFIBP1, PPP1R18, PPP1R9B, PRDM8, PRR5L, PRUNE2, PRX, PTPN14, PTPRC, QRICH2, RAB3GAP2, RAD54L2, RAMP2, RAP1GAP, RBL2, RBM10, RBM45, REC8, RERG, RFC2, RGS3, RHBDF1, RIF1, RPAP3, RPS25, RRAGD, RRP1B, RUNX2, RUVBL1, RYR1, RYR2, SAGE1, SCN8A, SEC63, SEMA4A, SEMA4C, SERPING1, SEZ6L2, SFMBT2, SFSWAP, SGCZ, SHROOM4, SIDT2, SIRT5, SIRT7, SKOR2, SLC17A5, SLC24A1, SLC25A3, SLC29A1, SLC2A7, SLC34A2, SLC35G2, SLC6A12, SLC8A2, SLC9A9, SLITRK5, SMU1, SNX10, SOD2, SORCS3, SORT1, SPINK5, SPIRE2, SREBF2, SRPX, SRRT, STIM1, STK4, STUM, STX7, STXBP1, SUSD4, SYF2, SYNE1, SYNE2, SYNGAP1, TAOK2, TBC1D4, TBCC, TBL1X, TBX20, TBX5, TCOF1, TDRD7, TENT4B, TFAP2B, THOC2, THSD7A, TMC4, TMED9, TMEM60, TMPRSS13, TMPRSS6, TNFRSF9, TOM1, TOP2A, TPRN, TRAPPC9, TRIM51, TRIP10, TRPV4, TSEN2, TSKU, TSNAXIP1, TSPOAP1, TTC5, TUSC3, TYW1B, UACA, UBA3, UBL4A, UBR3, UCP1, UGGT1, UMODL1, UNC5C, UNC80, USB1, USP28, USP48, VAX1, VCF1, VRK1, VSTM1, WASHC2A, WDR64, WSCD1, WWTR1, ZCCHC14, ZFHX3, ZFP36L2, ZIC3, ZIC5, ZMYND8, ZNF185, ZNF253, ZNF263, ZNRF3
Column: pone.0210891.s006.xlsx-Resid_N08_indels-Genes
Caption: NEONAB data variants, filtered.(XLSX)  Click here for additional data file

Genes (399): AARSD1, ABCF1, ACOT7, ACTA1, ADAMTS17, ADAR, ADK, ADRA2B, AFDN, AFF4, AKR1C2, ALOX12B, ANKRD31, AP3B2, AP4M1, APBB2, ARHGEF7, ARID1B, ARID4B, ARL6IP6, ATP10D, ATP12A, ATP2A2, ATP2B2, ATP8B1, ATR, ATXN3, ATXN7, ATXN7L1, AUTS2, AVPR1A, BCAM, BCKDHB, BCL11B, BCR, BEND3, BHLHE22, BIRC6, BLTP2, BMP1, BMP5, BMS1, BRAF, BRWD1, BRWD3, BTBD1, BTNL9, C22orf42, C4orf50, CACNA1A, CACNA1C, CACNA1F, CACNA1I, CACNB2, CACNB3, CALB2, CAMTA1, CARD11, CBLL1, CCDC170, CCDC30, CCDC88C, CCKAR, CCNYL1, CDC73, CDK7, CDK8, CFAP221, CFAP44, CHD4, CHEK2, CHRNG, CLCNKA, CNGB1, CNKSR2, CNPY3, CNTNAP4, COL11A2, COL1A1, COL4A2, COLQ, COPS7B, CORO2B, CRACD, CRYBB1, CTDP1, CTNND2, CTSW, CXXC1, CYP17A1, CYP4F12, DAP3, DCAF8L2, DCPH1, DDX60L, DEF6, DGCR2, DHODH, DHX37, DIAPH1, DIDO1, DLC1, DLG5, DLX2, DNAJA4, DNHD1, DSC2, DST, DYRK1A, ECPAS, EGR1, EMB, EMC7, ENPP1, EP300, EPAS1, EPC2, ERCC6, ERGIC2, ERICH6B, EWSR1, EXOC4, F2RL3, FAM43A, FAM9B, FBXW10B, FBXW11, FBXW7, FGA, FMNL1, FOXC1, FOXF2, FOXP1, FOXP2, FREM2, FRMPD3, FRMPD4, FRY, FSD1L, GABBR1, GALNT5, GBE1, GCN1, GDNF, GIGYF2, GIPR, GLP1R, GNL2, GNS, GON4L, GPC3, GPR25, GRK4, GRM1, GSPT1, GSR, GTF2F2, GYG1, GYPC, H3C2, HAX1, HBP1, HLA-C, HMBS, HOXA1, HRC, HSD17B14, HSP90AB1, IL27, IL6R, INHBA, INVS, IQCB1, IQCE, IRX4, ITGA11, ITPR3, JAG1, JCAD, JTB, KARS1, KAT6A, KAT6B, KCNMA1, KCNQ3, KDM4B, KIAA2012, KIF1B, KIF7, KLF11, KMT2D, KRT1, KRT10, KRT14, KRTAP4-5, L3MBTL1, LAMA3, LAMC2, LEF1, LHFPL7, LNX2, LRCH1, LRCH2, LRP10, LSS, LTBP3, LUZP1, LZTS2, MAGEC1, MAMLD1, MAN1B1, MAP2K3, MAP6, MAP7D1, MAPK10, MAPKAPK5, MARCKS, MARCO, MCL1, MDM2, MDN1, MED13L, MED15, MEF2C, MEGF10, MEIS2, MESD, MGAM2, MIDEAS, MORC2, MROH5, MST1, MTMR3, MTPAP, MTR, MYC, MYH15, MYO15B, MYO5C, NAP1L2, NAPA, NAV2, NCAM1, NECTIN2, NEDD4L, NFKB2, NLE1, NLRP2B, NR4A2, NRG1, NUBP1, NUP42, OIT3, OPLAH, OR52N5, P4HA1, PABPC3, PALM, PASD1, PAX5, PAXIP1, PBLD, PCDH15, PDAP1, PDE2A, PDE4B, PDYN, PDZD2, PEG10, PHIP, PICALM, PLA2R1, POLR1E, POU6F2, PPFIA3, PPP1R18, PRICKLE2, PRPF8, PRRC2C, PTPN14, PTPN4, PTTG1IP, PYGO1, R3HCC1, RAB23, RAB6B, RAB7A, RABEP2, RAD21, RAI1, RALGAPA2, RAP1GAP, RASA1, RASGEF1B, RASSF9, RBL1, REV3L, RGS7, RNF150, RNGTT, RPL18, RPL19, SAAL1, SAFB, SALL1, SAMD3, SART3, SCN2A, SCN8A, SEC23A, SEC23B, SEC63, SERPING1, SF3B1, SFI1, SFSWAP, SFXN5, SGIP1, SH3RF2, SHANK2, SIGLEC7, SIGLEC8, SIPA1L3, SIRT7, SKIDA1, SLC16A10, SLC19A2, SLC22A16, SLC23A2, SLC24A1, SLC25A12, SLC25A15, SLC26A8, SLC30A8, SLC34A2, SLC38A9, SLC8A2, SLITRK5, SMAD7, SNX17, SOD2, SPRY4, SREBF2, SRSF4, SSX5, STAMBP, STIL, STIM1, SULF1, SUMO3, SUZ12, TAOK1, TAS1R1, TBCD, TBL1X, TCF20, TENT4B, TET2, TG, TIMELESS, TOP2B, TOP3A, TOX4, TRDN, TRPV4, TSC1, TSC22D1, TSPAN4, TSPYL4, TTL, TTLL6, TTLL9, TUBA4B, TYK2, UBR3, UBR4, UGT1A7, USH2A, VRK1, WAC, WDR13, WDR3, WIZ, WWTR1, YY1, ZBTB10, ZC3H3, ZEB2, ZFP36L2, ZIC2, ZMYND8, ZNF138, ZNF23, ZNF253, ZNF398, ZNF563, ZNF703, ZNF761, ZNF93
Column: pone.0210891.s006.xlsx-Resid_N09_indels-Genes
Caption: NEONAB data variants, filtered.(XLSX)  Click here for additional data file

Genes (435): A2ML1, ABCA1, ABCC6, ABCF1, ABL1, ACAD10, ACSL1, ACTA1, ACTN2, ACVR1, ADGRE1, AFDN, AMHR2, AMN1, ANK3, ANKRD44, AP4M1, AQR, ARHGEF25, ARID1B, ARK2C, ARL3, ASXL2, ATF7IP, ATP2B2, ATXN2, AUTS2, AXL, B4GALNT4, BBS2, BCAM, BDH2, BHLHE22, BLTP2, BMP2K, BNIP3L, BORCS5, BPTF, BRSK1, C1S, C6, C9, CACNA1C, CACNA1I, CAD, CALB2, CAPZA2, CASP8, CAV1, CC2D1A, CC2D1B, CCDC40, CCDC50, CCDC88A, CD4, CDCA5, CDH23, CDIN1, CDT1, CEP164, CFAP36, CHD3, CHD4, CLCNKA, CLCNKB, CLDN3, CLEC7A, CNKSR2, CNNM2, CNOT6L, CNTN1, COL23A1, CORIN, CPA6, CPSF4, CREB5, CRYBA4, CRYBG2, CTNNA2, CTNND1, CXCL5, CXXC1, CYFIP2, DAB2IP, DAG1, DDI1, DDR2, DDX27, DDX55, DDX60L, DESI2, DIAPH1, DLC1, DLG5, DNAI3, DNM1L, DOCK3, DOK1, DOP1B, DST, DYNC1I1, DZANK1, EBPL, EFNA3, EGR2, EIF4G3, EPAS1, EPS8, ERBB2, ERCC8, ESYT3, EYA2, FAF1, FAM167B, FAU, FBRS, FCHSD2, FCRL2, FCRL3, FDFT1, FERMT1, FGF10, FGFR1, FHIP2A, FLNC, FMN2, FNDC1, FOLH1, FOXP2, FOXS1, FUS, FXYD3, GABPB2, GALNT5, GDF11, GDNF, GFRA2, GFRA4, GIGYF1, GIGYF2, GIPR, GLYATL3, GNAS, GOSR2, GRIA1, GRIN2B, GRM1, GSPT1, GTF3C1, GYG1, GZF1, HAMP, HDGFL2, HERC1, HIP1, HK2, HLA-DRB5, HLA-G, HNRNPU, HPD, HRCT1, HSD17B7, HSF5, HTT, IDNK, IFFO1, IGF2BP1, IL27, INHBA, INSR, INTS3, INVS, IQCE, IQSEC2, IRX4, ITGA10, ITIH2, ITK, ITPRID1, JADE2, JAG1, JCAD, JTB, KARS1, KAT14, KCNMA1, KCNN3, KCNQ3, KCP, KIAA0319, KIF13A, KIF1B, KIF5A, KLF7, KLHL34, KLK1, KRT76, KRT83, KRTAP10-12, LAMA3, LARP1, LCE3E, LHFPL3, LHFPL4, LNP1, LRIG2, LRMDA, LRP10, LRP8, LTBP3, LUZP2, LY86, LYST, MAML2, MAMLD1, MAN1B1, MAP6, MAP7D1, MAPK8IP2, MAPKAPK5, MARCO, MARF1, MASP1, MC1R, MED12L, MED13L, MED15, MEGF10, MESD, MFAP5, MLLT3, MSH2, MSL1, MT1F, MTMR11, MUC13, MUC19, MVK, MYC, MYH9, MYO10, MYO15B, MYO1B, MYT1L, N4BP2L2, NADK, NALF1, NAV2, NCOA3, NECTIN2, NFAT5, NFE2L1, NFKBIZ, NLRP2B, NLRP3, NLRP6, NME1, NMUR2, NOS1AP, NPNT, NR1I3, NRBP1, NUP210L, NUP214, PARP11, PATJ, PAX4, PAX5, PAXIP1, PCDH15, PCP4L1, PCSK9, PDAP1, PEG10, PEX5, PGC, PGM1, PHC1, PHC3, PHF20, PHF24, PHF8, PIEZO1, PITPNM3, PKN1, PMEPA1, PNISR, POMP, POU5F1, POU6F2, PPFIA4, PPM1E, PPM1G, PPP1R10, PPP2R5C, PRB1, PRB2, PRG4, PRKN, PRMT8, PRPF8, PRPSAP2, PRUNE2, PSPC1, PTPN14, PTPN6, PTPRS, PYCR3, QKI, RALGAPB, RBFOX1, RBM19, RBM23, RBM33, RBM5, RECQL, RESF1, RFPL4AL1, RNF213, RNFT2, RNGTT, RPAIN, RPH3A, RPS24, RPS6KB1, RRAGD, RUNX3, RXRA, RYR1, SCAF1, SCN10A, SELENOV, SERPINA1, SETDB1, SEZ6L2, SGCE, SH3BP5, SH3TC2, SLC12A2, SLC19A1, SLC22A16, SLC23A2, SLC24A1, SLC29A4, SLC2A3, SLC36A2, SLC6A18, SLC6A6, SLC7A10, SLITRK5, SNIP1, SNX17, SOD2, SORT1, SOX5, SPATC1, SPMAP2, SPTLC3, SREBF2, SRP14, SRRM3, SRRT, SSRP1, ST8SIA6, STAT5B, STC1, STIM1, SYT14, SYT2, TACC1, TAF1, TANGO6, TAOK2, TBC1D13, TBP, TBX20, TBXAS1, TCF20, TCF7L1, TENT4A, TENT4B, TFAP2A, TFAP2B, TFCP2L1, TGFB2, TGFBR2, TIMM44, TMC2, TMC4, TMCC1, TMEM181, TMEM229A, TMEM98, TOP2B, TP53, TPCN1, TPRN, TRAPPC9, TRIM24, TRPV4, TTLL9, TTYH3, TYK2, TYW1B, UACA, UBE2L5, UBR1, UBR3, UCKL1, UCP1, VAMP3, VANGL2, VEGFC, VPS35L, WAC, WDR19, WDR72, WFIKKN2, WIZ, WNK1, WNT5B, YBX3, YEATS2, ZDHHC11B, ZEB2, ZFHX4, ZFTA, ZIC5, ZMPSTE24, ZMYND8, ZNF185, ZNF425, ZNF609, ZNF703, ZNF761
Column: pone.0210891.s006.xlsx-Resid_N27_indels-Genes
Caption: NEONAB data variants, filtered.(XLSX)  Click here for additional data file

Genes (674): A1CF, AASS, ABCA13, ABCA4, ABCC9, ABCD3, ABI1, ABL1, ABL2, ACAT1, ACSL1, ACSL5, ACTL6A, ACTR10, ACVR1C, ADAM12, ADAM9, ADGRV1, AFDN, AFF1, AGFG1, AGL, AGO4, AGPS, AGR3, AJAP1, AKAP13, AKR1C2, ALAS2, ALMS1, ANK3, ANKIB1, ANKRD1, ANKRD35, ANKRD36, ANKRD42, ANKS1B, ANTXR2, ANXA13, APBB2, APC, APOB, APP, AQR, ARB2A, ARFGAP3, ARFGEF1, ARHGEF11, ARHGEF28, ARID1B, ARL3, ARMH3, ARV1, ASAH1, ASCC3, ATF7IP, ATG3, ATP10D, ATP2A2, ATP2B1, ATP2C1, ATP8A2, ATR, ATRNL1, ATRX, ATXN2, AXL, BANK1, BBS10, BCL10, BIRC2, BLM, BLTP1, BLTP3B, BMP2K, BMP5, BMPR2, BNIP2, BNIP3L, BRAF, BRD8, BRWD1, BRWD3, BTAF1, BTNL9, BZW2, C1R, C1S, C2CD5, C6orf52, C9orf78, CACNA1D, CACNA1E, CACNA1S, CACNA2D3, CADPS, CAMLG, CAMTA1, CAPRIN2, CCAR1, CCDC149, CCDC39, CCDC47, CCDC80, CCDC91, CCNL1, CCSER1, CD55, CDC20B, CDC42BPB, CDH13, CDH2, CDKAL1, CDKL5, CEBPZ, CEMIP2, CEPT1, CERT1, CFAP43, CFH, CFTR, CHD2, CHD8, CHM, CHN2, CHRM3, CIT, CLCN6, CLDN1, CLOCK, CNKSR2, CNN3, CNOT1, CNOT11, CNOT4, CNOT6, CNOT6L, CNOT7, CNR1, CNTNAP4, COBLL1, COL14A1, COL1A2, COL4A2, COL4A4, COL5A2, COL6A6, COPS7B, CORIN, CPLANE1, CPS1, CREB3L2, CRPPA, CSMD1, CSMD2, CSMD3, CSNK2A2, CTNNA2, CTTNBP2, CUBN, CUL4B, CWF19L2, CYFIP2, CYP4Z1, DAP3, DAPK1, DARS2, DAW1, DBT, DCTN2, DCTN4, DCUN1D5, DCX, DDHD1, DDX20, DDX21, DDX60L, DENND4C, DENR, DGKI, DIAPH3, DIP2C, DIS3L2, DMC1, DMXL2, DNAH10, DNAH11, DNAH3, DNAJC13, DNAL1, DNTTIP1, DOCK1, DOCK10, DPP10, DPY19L2, DRICH1, DST, DTWD1, DYNC1I1, DYNC2H1, ECD, EFHB, EFR3A, EGFR, EIF4G3, ELMO2, ELMOD2, EMB, EMC2, EMP1, EMSY, ENOSF1, ENPP3, EP300, EP400, EPHA6, EPHA7, EPS8, ERO1A, ESCO1, ETFDH, EWSR1, EXOC1, FAM120C, FAM149A, FANCL, FBN1, FBXO22, FBXW11, FERMT2, FGD3, FLT1, FOXP1, FOXP2, FRMD7, FRY, FRYL, FSD1L, FSIP2, FUBP1, FUNDC1, FXYD3, GALNT7, GBE1, GBP3, GDA, GDNF, GEMIN2, GIGYF2, GKAP1, GMPR, GNAI3, GNS, GPATCH2, GRIA1, GRIK2, GTF2F2, GTPBP8, HADH, HAX1, HCFC2, HELQ, HERC4, HHLA2, HIVEP1, HNF4A, HOOK3, HSD17B14, HSF2, HSP90AA1, IDH1, IGFBP7, IL7R, IMPG1, INTS13, INTS9, INVS, IPO9, ISCU, ITGA2, ITGA8, ITPR2, ITPRID2, JAG1, JAK2, JMJD1C, JTB, KANK1, KATNAL1, KATNBL1, KDM4A, KDM5A, KDM7A, KHDC4, KIAA1328, KIF13A, KIF18A, KIF1B, KIF2A, KIF6, KLF11, KLHL27, KLHL41, KMT2E, KRT10, LACC1, LAMA3, LARP4, LARS1, LDHB, LHFPL7, LMAN1, LNPK, LRBA, LRIG2, LRMDA, LRP10, LRP2, LRRK2, LTN1, LYST, MAB21L3, MACF1, MAML2, MAN1B1, MAN2A1, MAP4K3, MAP7D1, MBD4, MBNL1, MCC, MDN1, ME1, MED12, MED12L, MED13L, MED23, MEF2C, MEGF10, MEIS1, MERTK, METTL23, METTL8, MFN1, MGAM, MGARP, MGP, MGST2, MINPP1, MLLT3, MMS22L, MMUT, MRPL32, MS4A3, MT1H, MTERF1, MTF1, MTMR10, MTMR3, MTOR, MYBPC1, MYCBP2, MYH14, MYO1B, MYO1F, MYO9B, MYRFL, N4BP2L2, NACC2, NBAS, NCAPD3, NCKAP1, NCOR1, NDST4, NDUFS1, NEB, NEIL3, NFAT5, NGLY1, NIPBL, NME5, NOC3L, NOL4L, NOP58, NPNT, NPY, NRK, NRP2, NRXN3, NUDT5, NUP214, NUP42, NUP85, OIT3, OR2J1, OR6C75, OXCT1, OXR1, PACRGL, PAG1, PAK3, PARP8, PAX5, PBRM1, PCBP2, PCDH15, PCDH7, PCSK5, PCSK9, PDE4D, PDLIM3, PEX1, PEX11B, PEX7, PHIP, PHKA1, PIGL, PIKFYVE, PIP5K1A, PITPNC1, PJVK, PKD2, PKHD1, PKHD1L1, PLA1A, PLCB1, PLD5, PLEKHA5, PLEKHB2, PLEKHG7, PLEKHM1, PLK2, PLK4, PNLIPRP3, PNMA1, POLA1, POLB, POLK, POMP, POSTN, POU6F2, PPARG, PPIL1, PPP3CA, PRKCH, PRMT2, PRMT3, PRPS1, PSIP1, PSMD11, PSTPIP2, PTEN, PTGDR, PTGS2, PTPRC, PTPRK, PTPRO, PTPRQ, PUM2, QKI, RAB23, RAB3GAP2, RAB7A, RAD51, RAD54L2, RALGAPA2, RARB, RARS1, RARS2, RASSF8, RBL1, RBL2, RBM33, RBM45, RBM46, RBMXL1, RCN2, RDX, RELN, RERG, REV1, REV3L, RFC1, RFPL4AL1, RGS3, RGS6, RIC1, RIC8B, RILPL1, RIMS2, RMDN2, RMND1, RNF122, RNGTT, RNPC3, ROBO1, ROCK1, RP9, RPGRIP1L, RPL12, RRM2B, RTTN, RUBCN, SACS, SALL1, SAMD13, SCN2A, SCN8A, SCYL3, SEC24D, SEL1L, SEL1L3, SERPINB6, SERPINI1, SETD2, SETX, SGO1, SHPRH, SIGLEC8, SIPA1L1, SLC11A2, SLC17A2, SLC25A13, SLC25A3, SLC26A4, SLC26A8, SLC30A7, SLC34A2, SLC35D1, SLC35F5, SLC6A14, SLC7A11, SLC8A2, SLC9A6, SLC9A9, SMARCA5, SMCHD1, SMYD3, SNIP1, SNX10, SNX11, SOAT1, SORL1, SPG11, SPINK5, SRFBP1, SRP14, SRP72, SRPK2, SRSF7, SSH1, SSRP1, ST6GALNAC3, STAB2, STAM2, STAT1, STAT3, STK26, STK38L, STPG1, STT3A, STX7, SUCO, SULT1A1, SUPT20H, SUZ12, SWAP70, SYCP2, SYF2, SYNE1, SYNE2, SYTL5, TACR2, TAF1, TANGO6, TAPT1, TBC1D15, TBC1D4, TBCK, TENT5A, TEX30, TF, TFAP2B, TGFB2, THADA, THAP5, THBS1, THRB, THSD4, TM9SF3, TMC2, TMC4, TMEM150C, TMEM60, TMTC3, TNNT3, TNPO1, TOP2A, TPM3, TRAPPC8, TRAPPC9, TRDN, TRIM49B, TRIP10, TRIP11, TRMT10C, TRPM3, TSC22D1, TSPAN13, TSPAN8, TTC21B, TTC39B, TTC8, TTLL5, TTLL9, TUBGCP5, TXNL4B, UBAC2, UBR1, UBR3, UBR5, UCP1, UGGT1, UGT2A3, UMODL1, UNC13C, UNC80, USH2A, USP15, USP38, USP9X, UTP20, UTRN, VCAM1, VGLL3, VIRMA, VLDLR, VNN1, VPS13A, VPS13B, VPS29, VPS33B, VPS37A, VPS54, VSTM1, VWA3B, WASHC4, WDFY3, WDR11, WDR12, WDR36, WRN, WWTR1, XPO1, XRCC5, YBX3, YTHDC2, YWHAE, ZBTB41, ZC3H6, ZCCHC4, ZCRB1, ZDHHC15, ZFAND4, ZFX, ZGRF1, ZMYND8, ZNF138, ZNF25, ZNF273, ZNF492, ZNF717, ZPBP2, ZYG11B
Column: pone.0210891.s006.xlsx-Resid_N29_indels-Genes
Caption: NEONAB data variants, filtered.(XLSX)  Click here for additional data file

Genes (139): ABCB7, ACAN, ADAMTS10, ADCY10, AKR1B1, APAF1, ARAP3, BLK, BMPR2, BRD1, BTBD19, BTN2A2, C16orf96, CACNA1H, CAPN10, CD109, CD6, CDYL, CFH, CHRD, CILP2, CKS1B, CNGB3, CNOT10, COL11A1, CPED1, CREBBP, CWF19L2, DCAF13, DCTD, DDX19B, DGLUCY, DHX15, DNAH11, DNAH8, DNAJB11, DRG1, EMB, ESYT2, FBXW10, FLT4, FOXRED2, FZD6, GATAD1, GBE1, GP5, H3C3, HLA-A, HLA-DRB1, HOXA2, HRNR, IL18RAP, ITGA6, KCNJ11, KIF26B, KIF2B, KLRC1, KMT2C, KMT5B, LAPTM4B, LCMT1, LCN8, LILRA1, LMBR1L, LRRC72, LRRK2, LVRN, MADD, MAN1B1, MCAM, MOV10L1, MRPL21, MUC17, MUC19, MUC22, MUC3A, MUC5B, MUC6, NEDD4, NKIRAS1, OR10G4, OR1S1, OR7D4, P3H2, PCDH11X, PCDH15, PCDHGB3, PCDHGC3, PDILT, PGBD1, PHKB, PIWIL3, PLAT, PLCXD2, PLEKHS1, PLIN4, PLK1, PLXNB2, PPFIBP2, PPP4R3C, PTK2, PTMA, RAB3GAP1, RAPGEF5, RC3H1, RGS7, RHPN2, RNF128, SDHA, SETX, SLC15A2, SLC22A16, SLC26A11, SLC7A1, SMAD4, SMC2, SNED1, STARD13, STEAP1, STX4, SWT1, TARS1, TAS2R30, TOR1A, TPP2, TRDN, TREH, UHRF1, USP35, USP9X, WIZ, ZAR1, ZMYM3, ZNF136, ZNF208, ZNF676, ZNF682, ZNF717, ZNF782
Column: pone.0210891.s006.xlsx-Diag_N07_SNVs-Genes
Caption: NEONAB data variants, filtered.(XLSX)  Click here for additional data file

Genes (61): A2M, ACAT2, ACSM2B, ADGRA3, ALOX5AP, AP3D1, APOL3, ARL17B, ARL6IP6, ATN1, BNC2, BRD1, CCNQ, CHEK2, CLCA2, COL3A1, CROCC, CYP3A43, CYP4F12, DMD, EDEM3, EMB, FLG, FPR1, FSHR, GRB7, HLA-DRB1, HLA-DRB5, KANSL1, KMT2C, MAGEA3, MEIG1, MICA, MUC17, MUC5B, NRBP2, OR10G4, PABPC1, PDE10A, PDPR, PIK3R1, PRSS3, PSG2, RABGGTA, SCAP, SOD2, SOX9, SSBP2, STK32A, STRA8, TLE6, TMPRSS6, TNFRSF1A, UGT2B11, VCF2, VXN, WDPCP, WDR97, ZFPM2, ZNF732, ZSCAN5C
Column: pone.0210891.s006.xlsx-Diag_N09_SNVs-Genes
Caption: NEONAB data variants, filtered.(XLSX)  Click here for additional data file

Paper: PMC6375556 (part 3 of 4)
